Paper: PMC8668339 (part 1 of 2)
Source: Rummagene, which extracts columns of genes from supplementary tables. Genes are given as human symbols even where the study used another organism, and not in the table's order.

Column: Data_Sheet_1.xlsx-CDs-STable_1-LPI_treated_HAECS_vs_Control_HAECS
Caption: while those with expression decrease of more than log2 (1) were defined as downregulated (**Supplementary Tables**)  Click here for additional data file
Genes (43): ABCG2 ADAM10 CD109 CD164 CD27 CD274 CD302 CD34 CD36 CD46 CD55 CD74 CD82 DPP4 ENTPD1 EVI2B FAS GGT1 HMMR ICAM1 IFITM1 IFNGR1 IL13RA2 IL3RA IL7R ITGA1 ITGA2 ITGA6 ITGB1 KIT LAMP2 LIFR MME NECTIN3 PDCD1LG2 PRNP SELE SEMA7A SLC44A1 TFRC TLR3 TNFSF10 TNFSF4

Column: Data_Sheet_1.xlsx-CDs-STable_1-Unnamed_2
Caption: while those with expression decrease of more than log2 (1) were defined as downregulated (**Supplementary Tables**)  Click here for additional data file
Genes (22): ABCB1 ACE CSF1R DDR1 ERBB2 IGF1R IGF2R IL17RA IL21R IL4R ITGA3 ITGB4 MRC2 NECTIN1 PTGDR2 PTGFRN PVR SDC1 SLC3A2 TNFRSF14 TNFRSF1B TNFRSF21

Column: Data_Sheet_1.xlsx-EC_marker-STable_2-EC_Marker
Caption: while those with expression decrease of more than log2 (1) were defined as downregulated (**Supplementary Tables**)  Click here for additional data file
Genes (71): ACE ADAM10 ADAM12 ADAM15 ADAM17 ADAM33 ADAM8 ADAM9 ADAMTS13 ADAMTS18 AGGF1 ALPL ANPEP ANTXR1 BSG CD151 CD160 CD248 CD34 CD36 CD44 CD47 CD80 CD86 CD93 CDH5 CLEC4M COLEC11 COLEC12 CXCL16 DCBLD2 ECSCR ENTPD1 ESAM F3 FABP5 FABP6 FLT1 FLT4 ICAM1 ICAM2 ITGB1 ITGB2 ITGB3 KDR KIT KLF4 LYVE1 MCAM NECTIN2 PECAM1 PLXDC1 PROCR RALBP1 S1PR1 S1PR2 S1PR3 S1PR4 S1PR5 SELE SELP SLAMF1 THBD THSD1 THSD7A TNFRSF10A TNFRSF10B TNFRSF1A TNFRSF1B VCAM1 VWF

Column: Data_Sheet_1.xlsx-Canonical-Secretomes_Canonical_LPI_treated_HAECs_vs_Control_HAECs_Downregulated_genes_179
Caption: while those with expression decrease of more than log2 (1) were defined as downregulated (**Supplementary Tables**)  Click here for additional data file
Genes (67): ACACB ACE ACP6 ADAMTS10 ADGRB1 AEBP1 AKR1B10 AMH ANK1 ANO7 ATG2A B9D1 C5orf46 C8G CERCAM CES4A COL5A1 CORIN CRY2 CSF1R CTF1 CTSF CYP26B1 DHH DHX8 EGFL7 FAM131A FAM3A FBLN7 FLRT1 FPGS FSTL3 GATD1 GDF15 GDF6 GPX4 HMCN1 HSPG2 HTRA1 IL6 KRABD2 LIPG LTBP2 LTBP3 LTBP4 LY6G5C LYPD1 MMEL1 MR1 MTCL2 NGEF NRG1 PLBD2 PLXNA4 POFUT1 PRELP PTPRS RELN RSPO3 SDF4 SEMA6D ST3GAL3 STC2 TECTA TTLL11 VCAN WDR25

Column: Data_Sheet_1.xlsx-Canonical-Unnamed_3
Caption: while those with expression decrease of more than log2 (1) were defined as downregulated (**Supplementary Tables**)  Click here for additional data file
Genes (67): ACVRL1 ALG1 ATRN B4GAT1 BLTP2 BMP4 CABLES1 CARM1 CCN1 COASY COL4A1 COL4A2 COLGALT1 COPA CST1 CST3 CTSZ DDR1 FKBP9 FN1 GALNT2 GBGT1 GGA2 GOT2 GPI H6PD HCCS IL17RA KDM1A LTBP1 MDK MMRN2 MRPL2 MRPL21 NDUFS8 NFE2L1 P3H1 P4HB PDGFA PDGFB PGAM5 PLOD3 PLXNB1 PMEPA1 PRDX4 PTGS1 PVR RNPEP SEMA3F SERPINE1 SERPINE2 SGSH SMPD1 SPATA20 SPRING1 ST8SIA6 STOML2 SULF1 TAGLN2 TBL2 TGFB2 TGFBI TIMP1 TINAGL1 TOR1B TRIM28 WSCD1

Column: Data_Sheet_1.xlsx-Canonical-Unnamed_6
Caption: while those with expression decrease of more than log2 (1) were defined as downregulated (**Supplementary Tables**)  Click here for additional data file
Genes (45): APLN B4GALT5 BTD CCDC80 CHPF2 CTSD DPP7 EDEM2 ERP29 GBA1 GLUD1 GNS GPX3 GSN HHIP IL4R LOXL2 LRP8 MAN2B1 MFNG MGAT4B MMP2 MTMR14 NAXE NECTIN1 NPC2 NUCB1 PCDHGA11 PDIA4 PDIA5 PRCP PRKCSH RNASEH1 SDC1 SEMA3D SNED1 SRPX2 STARD7 TIMP2 TNFRSF1B TPST1 TPST2 TXNDC12 USP11 XYLT2

Column: Data_Sheet_1.xlsx-Canonical-Secretomes_CASP1-dependent_LPI_treated_HAECs_vs_Control_HAECs
Caption: while those with expression decrease of more than log2 (1) were defined as downregulated (**Supplementary Tables**)  Click here for additional data file
Genes (29): ANXA1 ANXA3 API5 BTF3 CBX3 CDC42 CUL1 EHBP1 ELOC ERO1A ETFA FKBP3 FLI1 IDI1 INHBA MET NUDT5 PDCD5 PRDX3 RAB10 SFPQ SSB SUMO2 TCEA1 TWF1 UAP1 UBE2A UBE2N VPS35

Column: Data_Sheet_1.xlsx-Canonical-Unnamed_16
Caption: while those with expression decrease of more than log2 (1) were defined as downregulated (**Supplementary Tables**)  Click here for additional data file
Genes (31): ADK ATP5PF BZW1 CAB39 CALD1 CDCA2 CLIC4 CNN3 EIF2A ERH FAM3C FAS FSTL1 FUBP3 GGH HMGB1 HMGB2 LPP MTPN NACA OSTF1 PCNA RAP1B SBDS SF3B1 SMC4 SRP19 SRP72 STX7 TMOD3 VPS29

Column: Data_Sheet_1.xlsx-Canonical-Unnamed_19
Caption: while those with expression decrease of more than log2 (1) were defined as downregulated (**Supplementary Tables**)  Click here for additional data file
Genes (31): AHSA1 ANXA5 BCR BLVRB CLIC1 CNDP2 CRKL DBNL DDB1 DFFA EEA1 EFHD2 FKBP4 GIPC1 GSTP1 HDGF LARP1 LTBP2 MYH9 NMT1 PGAM1 PGK1 PLOD3 PYGB RCC2 SF3B2 SGTA SSNA1 TLN1 TRAP1 WDR1

Column: Data_Sheet_1.xlsx-Canonical-Unnamed_22
Caption: while those with expression decrease of more than log2 (1) were defined as downregulated (**Supplementary Tables**)  Click here for additional data file
Genes (19): COTL1 CSRP1 ERP29 GNS GRB2 HSPB1 ILF3 LDHA MMP14 NONO NUCB1 PARP1 PDIA4 PRDX6 PSME3 SDC1 SND1 SNX12 SRA1

Column: Data_Sheet_1.xlsx-Canonical-Secretomes_Caspase_4_dependent_LPI_treated_HAECs_vs_Control_HAECs
Caption: while those with expression decrease of more than log2 (1) were defined as downregulated (**Supplementary Tables**)  Click here for additional data file
Genes (52): AACS ABR ACE AHSA1 AP2A2 AP3D1 ARRB1 BCAT2 BLVRB CBR3 CENPE CLIC1 CNDP2 COPA CPNE1 CRKL CRYL1 CSF1R DDB1 ECH1 EFHD2 ETFB EVL FKBP4 FLNA FLNB FSCN1 GALE GPX4 GSTM4 GSTP1 HDGF ILF2 NQO2 PLEC PLIN3 PLOD3 PMM2 PYGB RAC2 RCC2 RHOA SAE1 SF3B2 SGTA SRC TBCD TIMP1 TLN1 TTC38 VAT1 WDR5

Column: Data_Sheet_1.xlsx-Canonical-Unnamed_30
Caption: while those with expression decrease of more than log2 (1) were defined as downregulated (**Supplementary Tables**)  Click here for additional data file
Genes (46): ACTB ANXA5 ANXA6 AP1B1 ATRN CAPZB CIAO1 COMT COTL1 CSK CSRP1 DBNL DFFA EEA1 ERP29 GNS GRB2 HSPB1 ILF3 LDHA MMP2 MYH9 NAGK NMT1 NONO NPC2 NUCB1 PDIA4 PEA15 PGAM1 PGK1 PLD3 PPM1F PRDX6 PVR SND1 SNX12 SUMO3 TBCB TIMP2 TPM3 U2AF2 UBA1 WDR1 WDR82 XRCC6

Column: Data_Sheet_1.xlsx-Exosomes-STable_3-Secretomes_Exosome_LPI_treated_HAECs_vs_Control_HAECs_upregulated_genes_923
Caption: while those with expression decrease of more than log2 (1) were defined as downregulated (**Supplementary Tables**)  Click here for additional data file
Genes (107): ABCA7 ACACB ACE ADD3 ADGRG6 AKAP12 AKAP9 AKR1B10 ANGPT2 ANK1 AP5B1 ATP2B3 BTG2 C5orf46 C8G CAB39L CBX8 CCL2 CCL20 CD74 CDH6 CENPE CLIC3 CLTCL1 CRKL CRYAB CSF3 CXADR CXCL8 DCLK1 DST FGFRL1 FGL2 FOXF1 GGT1 GOLGA4 GOLGB1 ICAM1 IFIT1 IFIT3 IFITM1 IL13RA2 IL1RN INHBB INTS1 IRF6 KBTBD11 KCNS3 KCTD21 KIAA0513 KIT KMT2D LAMTOR3 LRP4 LST1 LTBP4 LYPD3 LYZ MAMDC2 MAPK8IP1 MASP2 MME MPZL2 MTCL2 MVB12B MX1 MYL12A MYLK2 MYO1B NEK10 NF2 NFKBIZ NOP9 NUSAP1 PINK1 PKHD1L1 PLEKHF1 PLVAP POLD1 PRELP PSMA1 PTGES2 PYGM RAB3A RAD51 RPTOR RTEL1 SHISA2 SHROOM1 SLC12A2 SLC26A8 SLC4A7 SLC6A15 SOX18 STC1 STK26 SYCP3 TBC1D10A TECTA TELO2 TPD52 TPPP TRMT61A TSNAX VCAN VRK3 ZNF614

Column: Data_Sheet_1.xlsx-Exosomes-STable_3-Unnamed_3
Caption: while those with expression decrease of more than log2 (1) were defined as downregulated (**Supplementary Tables**)  Click here for additional data file
Genes (102): AACS AKT1 AP3M1 ARHGEF2 ARL15 ARRB1 BAG2 BCR BRI3BP CARD11 CAV1 CD274 CELF2 CENPV DCN DHX34 DYNC1H1 EIF2A EIF2S2 ENPP4 ESD EVI2B EXTL2 FKBP3 GBP1 GOT1 GPR155 HECTD4 HMCN1 HMGCS1 HTT HUWE1 IMP3 KIF15 KIF26A LARP7 LGALS8 LIG1 LLGL1 LRP5 LTBP3 LYPLA1 MAP1A MAP3K1 MAVS MSH3 MYCT1 MYL9 NDE1 NOP58 OBSCN PARP10 PDCD10 PDE5A PELI2 PELP1 PI4KA PITPNM2 PKD1 PLCB4 PLS1 POLR3A PROS1 PRRG1 PTPN2 PTPRS PTRH2 QDPR RAB27A RASA2 RELL1 RNASEH2A RPS27L SACS SBF1 SEC16A SF3B2 SLC25A1 SLC39A8 SNX4 SPCS3 STK11 SYT1 TAGLN TFPI TM4SF18 TNFSF10 TOLLIP TPR TRAF7 TRANK1 TRAPPC12 TRIM65 TRMT10A UAP1 UFM1 UGCG UNC13D VPS18 VTA1 VTI1B ZFPM1

Column: Data_Sheet_1.xlsx-Exosomes-STable_3-Unnamed_6
Caption: while those with expression decrease of more than log2 (1) were defined as downregulated (**Supplementary Tables**)  Click here for additional data file
Genes (105): AHNAK2 ANLN AP2A2 ARAP3 ARHGDIA ASAH1 BLVRB BRCA2 BRIX1 BTF3 BTN3A3 C1GALT1C1 CC2D1A CDC27 CDC42BPB CDK1 CFAP97 CLIC2 CLTA COL5A1 COPG2 CPNE3 CPNE8 CYRIB DDX21 DIAPH1 DNAJB9 EDC4 EFTUD2 ERGIC2 FAM171A1 FLNC FMNL1 FN3K GBF1 GDF15 GIPC1 GRK6 GRWD1 HELLS HIVEP2 HMGB2 HNRNPDL IFI16 IFNGR1 IHO1 INPPL1 JADE2 KRT7 LANCL1 LRRC47 MAN2A1 MBLAC2 MCM2 MOCS3 MPST MYL12B MYO18A NAE1 NAPG OLA1 PDCD11 PEX1 PEX3 PHLDB2 PIK3R1 PLAA PLBD2 PLXNA1 PLXNA4 RAB34 RAB5A RCC2 RELCH RHOQ RIC8A RIGI RNF213 RPL7 RUSC2 SBDS SGTA SH3BP5L SKAP2 SLC46A3 SMARCE1 SNRPB2 SNX17 SPTBN2 SRM THOC5 TMC7 TOP2A TRIM32 TRIP11 TRRAP TSLIG3B UEVLD USP12 VPS26A VPS8 VRK1 XAB2 ZC3H18 ZZEF1

Column: Data_Sheet_1.xlsx-Exosomes-STable_3-Unnamed_9
Caption: while those with expression decrease of more than log2 (1) were defined as downregulated (**Supplementary Tables**)  Click here for additional data file
Genes (102): ACTR1A ALDH18A1 ANKRD49 ANTXR1 CAPZA2 CASP3 CLDND1 COMMD3 COPS4 CPSF1 CUL2 DDB1 DDX3X DHX15 DHX30 DLD DNAJC5 DOK1 EGFL7 ERBB2 FERMT2 FUZ GNL3 GNPDA2 GPX4 HCFC1 HGS HSPB8 IKZF5 ILF2 KLC1 LETM1 LMNB2 LRRC8A LSM2 LTBP2 LYPLAL1 MAP2K6 MCM5 MGRN1 MSI2 NID2 NMRAL1 NUDCD1 OSTC PARP9 PDS5B PGM3 PIN4 PLCL2 PLEC PLIN3 PMM2 POLD2 PPP3CA PRRC2B PSMA6 PTBP3 PYGB RAB11FIP2 RAB18 RAB6A RAC2 RAD21 RANBP9 RAPGEF2 RBM14 RELN RFC3 RP2 RSL1D1 SCYL1 SDF4 SEH1L SFT2D2 SH3GL2 SLC30A7 SLFN5 SNRNP200 SRC SRP72 SRPRB STC2 STRBP SURF4 SZT2 TBCC THOC7 TMEM47 TNFAIP8 TOM1L2 TRMT2A TUBA4A UNC119B URB1 VARS1 VPS29 VPS36 WASL WDFY1 YES1 ZFYVE26

Column: Data_Sheet_1.xlsx-Exosomes-STable_3-Secretomes_Exosome_LPI_treated_HAECs_vs_Control_HAECs_upregulated_genes_923_-_Continuous_2
Caption: while those with expression decrease of more than log2 (1) were defined as downregulated (**Supplementary Tables**)  Click here for additional data file
Genes (103): AARS1 ANXA1 AP3D1 ARHGAP26 ARHGAP29 ARHGEF6 ARMC8 ATP6V1G1 BDH2 C5orf24 CAMK2D CBR3 CBX3 CCM2 CDC25B CHMP1A CHMP2B CHST14 CRIPT DCAF7 DCK DCPH1 DCTN1 DCUN1D3 DDR1 DDX18 DDX49 DDX50 DENND6A DGKA DNAJB1 EIF4E ENOSF1 EXOC3 FAM3C FES FKBP4 FSCN1 FXR2 GNA12 HAGH HAT1 HDAC2 HDGF HMGB1 HS2ST1 IRAK1 ITGA2 KIAA2013 KIFC3 LZTR1 MAGED2 MGAT4A MTCH1 MYO9B NCAPD2 NIBAN2 NIFK NT5DC1 NUP42 ORMDL1 PARP14 PGRMC1 PITHD1 PKM PKN1 PLCB3 POLR1A PRPF6 PSMA4 PTGS1 RAB33B RAB3IP RAPGEF1 RFC1 RPP30 RPS6KA3 SAE1 SDCBP SEC63 SLC4A2 SNRNP40 SNX2 SPAG1 SRSF6 ST3GAL6 STX10 SUGT1 TALDO1 TBC1D15 TBCD TNFSF18 TRIM28 TRUB1 TUFM UBE2O UBL3 UCHL5 USP6NL VAMP5 WDR5 WIPF1 ZNFX1

Column: Data_Sheet_1.xlsx-Exosomes-STable_3-Unnamed_15
Caption: while those with expression decrease of more than log2 (1) were defined as downregulated (**Supplementary Tables**)  Click here for additional data file
Genes (96): ABCC1 ABI1 ADGRL2 API5 ARMC6 ARPP19 ARVCF BMP4 CASK CCN1 CDK17 CLIC1 CLUH CNDP2 CNNM2 CNP COASY COG7 COPS5 CSDE1 CST3 CUL3 DNAJC10 DNAJC3 EFHD2 EIF2AK2 EIF4G1 EIF5 EML4 ENTPD1 EXOC8 EXTL3 FLNB FNTA FTSJ3 GALNT2 GFPT2 GSTP1 GTF3C1 IMPA1 INPP5D IPO7 KIFC1 KPNA4 LGR4 LIG3 LSS MORC3 MRC2 MRPS22 MTBP MTPN NCBP2 NUP93 OCLN OSBPL11 P3H1 PDCD5 PDGFA PFKP PKN3 PLEKHA1 PLOD3 PNN PNPLA8 POLRMT PPM1G PRKAA1 PSIP1 PSMB4 PTTG1IP RBBP6 RC3H1 RFC2 RHOA RIMOC1 RRAS RRS1 SERPINE2 SF3B1 SLC6A8 SMARCA4 SMTN SNW1 STAM2 STAT5A TAOK2 TAOK3 TGFB2 TGFBI TMEM63A UBA2 UBE2K VPS4B ZDHHC13 ZNF706

Column: Data_Sheet_1.xlsx-Exosomes-STable_3-Unnamed_18
Caption: while those with expression decrease of more than log2 (1) were defined as downregulated (**Supplementary Tables**)  Click here for additional data file
Genes (105): ACO1 ACSS2 AIDA ANKRD28 ARAP1 ARHGAP1 ATP5F1B CAB39 CACYBP CANT1 CBFB CD46 CD55 CDC5L CES2 CHD4 COG3 COG6 COL12A1 CRYL1 CSE1L DNAAF10 DNAJA1 DNM1L EDC3 EIF3J EPHB4 EPM2AIP1 EPN1 ERAP1 ERCC2 ETAA1 EVL FTL FUBP3 GAK GFM1 GLIPR2 GLO1 GNL2 GOLGA5 HECTD3 HNRNPL HNRNPR HSDL2 IMPDH1 ITGB5 KDM1A KIF2C KRR1 LRRC59 LRRFIP1 MAN2A2 MAP2K2 MBNL1 MDK MVB12A MYO5A NARS1 NBEAL2 NCKAP1 NEU1 NIPSNAP1 NISCH NOTCH1 NQO1 NUDT5 OARD1 OPTN P4HB PEF1 PELI1 PHLDB1 PLOD2 PLS3 PLXNB3 PRKCI PRKD3 PSMD10 RAI14 RANBP10 RGS3 RNF31 RPL5 RPS5 RTRAF SAMM50 SHOC2 SNX6 SPART SUMO2 SUPT16H TMEM87B TMOD3 TMPO TP53RK TSPO TWF1 TXLNA USP39 VAT1 WWP1 XPO6 XPOT YIPF6

Column: Data_Sheet_1.xlsx-Exosomes-STable_3-Unnamed_21
Caption: while those with expression decrease of more than log2 (1) were defined as downregulated (**Supplementary Tables**)  Click here for additional data file
Genes (97): ABCE1 ABCG2 ACO2 ACTG1 ACTR5 ADAM15 AP5Z1 ATL3 ATP6V1C1 CALD1 CFI CLTB COL4A1 CPNE1 CUL4B DBNL DDAH1 DNMT1 DNPEP EEA1 EEF2K EIF1AY EXOC1 FAM91A1 FDFT1 FZD6 GEMIN4 GGCT GOLGA3 GPRASP3 HBS1L HNRNPH3 LIN7C LMAN1 LTBP1 LZTS2 MAN1B1 MATR3 MDH2 MEGF8 MLEC MMS19 MSH2 MTHFD1L NCEH1 NELFB NEXN NMT1 NQO2 OGA OSBPL1A PALS1 PGAM5 PLD3 PLXNA2 PLXNB1 PNPLA6 POLR2C PPP2R5A PPP2R5E PRNP PROX1 PRPF4 RALA RAP2A RBM19 RCC1 RPL6 SACM1L SCFD1 SEC13 SEMA3F SF3A1 SH3BGRL SH3GLB1 SLC19A2 STAU2 STX6 STX7 TENM3 TIMP1 TJP1 TMEM237 TMEM33 TXLNG TYK2 U2AF2 UBE4B UCK2 UPF1 UQCRC1 VBP1 VPS13D VPS35L WDR82 XPO4 ZFYVE19

Column: Data_Sheet_1.xlsx-Exosomes-STable_3-Secretomes_Exosome_LPI_treated_HAECs_vs_Control_HAECs_upregulated_genes_923_-_Continuous_3
Caption: while those with expression decrease of more than log2 (1) were defined as downregulated (**Supplementary Tables**)  Click here for additional data file
Genes (108): ABCC4 ACTR8 ACVR1B AK2 ANXA5 ASCC3 ATRN AXL C8orf33 COG5 COL4A2 COLGALT1 COMT CSNK1G3 CTBP1 CWF19L1 DDX46 DHX16 DYNC1I2 EIF2S1 EIPR1 EPHA2 FLII FXR1 GDI1 GEMIN5 GLG1 GLT8D1 GNG12 GOT2 GSK3B HDIP1 IDE KIAA0319L LPGAT1 MAN1A2 MAP2K4 MAPK8 MAPK8IP3 MAPRE3 MICAL1 MMRN2 MOB1A MTHFD1 MYD88 MYO6 NAA50 NCBP1 NEDD1 NMD3 NOP2 NPLOC4 PAN3 PEAK1 PGAM1 PIK3C3 PKN2 PKP2 PLAU PLCG1 PLEKHB2 PNPLA2 PPP6R1 PRKAR2A PRKAR2B RAB1A RAB32 RAD23A RASA3 RNF40 RPA1 SDAD1 SEC24C SERINC1 SERPINE1 SLC39A10 SLC5A6 SMAD5 SMARCA5 SNX9 SRSF4 SUPT6H SVIP SYNCRIP SYNE1 TAX1BP1 TBK1 TERF1 TFRC TGFBR2 TIMM50 TOR1B TRAPPC8 TRIM21 TTI1 UBA6 UBC UBE2D3 UBE2Z VAPA VMA22 VPS41 WDR26 XRCC6 ZFC3H1 ZMYM1 ZNF185 ZSCAN31

Column: Data_Sheet_1.xlsx-Exosomes-STable_3-Unnamed_27
Caption: while those with expression decrease of more than log2 (1) were defined as downregulated (**Supplementary Tables**)  Click here for additional data file
Genes (97): ABCB1 ACTB ADAR ADK AK4 AP2B1 AQR ARAF ATP11C BRMS1 BUB3 CCNYL1 CLASP2 CLIP1 CLPX CNOT7 CRYZL1 CSK CTDSP1 CTNNA1 CUL1 DBN1 DDX23 EIF4G2 EPS15 EXOC6 FAS FLOT2 GOLM2 GOLPH3L GPX3 IDH3B IDI1 IMPDH2 ITGB4 ITM2B ITPR2 KCTD12 LIMA1 MET METTL16 METTL9 MIER3 MMP2 MTUS1 NECAP2 OSBP PARP1 PI4KB PIK3CB PLD1 PLIN2 PLRG1 PPP4C PRCP PRKAR1A PRP4K PRPF40A PSMC4 PSME3 PTGFRN PTP4A1 PVR RAE1 RNF123 RRAS2 SCAMP4 SCYL2 SEC24A SLC44A2 SORBS3 SPATA20 SPG21 SQSTM1 SRP68 STAG2 STRIP2 STXBP4 SYPL1 TASOR2 TBC1D13 TCAF1 TMBIM6 TPM3 TPST2 UBXN4 ULK3 UMPS VPS39 WDR48 XPO5 YARS1 YBX3 ZBTB38 ZC3HAV1 ZNF451 ZNHIT6

Column: Data_Sheet_1.xlsx-Exosomes-STable_3-Unnamed_30
Caption: while those with expression decrease of more than log2 (1) were defined as downregulated (**Supplementary Tables**)  Click here for additional data file
Genes (110): ACSL3 AFF4 AGK APPL1 ARFGEF2 ARHGEF17 ATP9A B4GALT5 BLM CAPZB CCDC9B CCT3 CDC42EP1 CDS2 CHST12 CLSTN1 CMTR1 COG4 COTL1 CSRP1 DEK DIMT1 DLST DOCK10 DOCK9 DPP7 DSTYK DTX3L DYSF ECE1 EIF5A2 EPB41L2 FAM177A1 FNBP1L G3BP2 GABPA GFM2 GID8 GJA1 GLYR1 GNA13 GNS GOLIM4 GSR HADHA HHIP HSPA4L INF2 ITGA1 ITPR3 ITSN2 JMJD1C LAMTOR1 LAP3 LPP LYAR MAN2B1 MKRN1 MSMO1 MYBBP1A NEK9 NELFE NHLRC2 NTPCR NUCKS1 NUDT21 NUP205 PBRM1 PHF23 PHKB PLXND1 POLR1B POP1 PPP1CC PPP2R2A PRDX6 PRKCSH PTPN1 RAB23 RBM22 RBM25 RDX RNF11 S100A16 SAMD4A SEC23B SLC5A3 SLTM SPECC1L SREK1 SRP54 STK38 STX16 SUMO3 SYAP1 SYNGR2 TBCB TBL1XR1 THOC2 TPD52L2 TPT1 TRA2A USO1 USP11 USP4 VPS35 YKT6 ZDHHC1 ZDHHC18 ZFAND5

Column: Data_Sheet_1.xlsx-Exosomes-STable_3-Unnamed_33
Caption: while those with expression decrease of more than log2 (1) were defined as downregulated (**Supplementary Tables**)  Click here for additional data file
Genes (103): AASDHPPT ADAMTS1 ANAPC5 AP3B1 APAF1 APH1A ATMIN ATP1B1 ATP2A2 B3GNT2 BAG5 BPNT2 CAMK2G CAMKK2 CCAR1 CCAR2 CNN3 COBLL1 CPNE2 CRK CTNND1 CTR9 CTSD DIAPH3 DMD DYNLL2 EPB41 EPS8 ERP29 ETF1 EXOC2 EXOC5 EXT2 FIGNL1 GALNT7 GCLM GLUD1 GNB4 GNPNAT1 GPAM GRB2 GSN HSPA13 IGF1R ILF3 ITGB1 JAK2 KDELR2 KRIT1 LDHA LOXL2 LRP10 MBD3 MCC MIA3 MMP14 N4BP2L2 NDRG1 NEDD4 NFIA NIBAN1 NUCB1 PARD3 PDIA4 PDIA5 PIK3C2B POLR3C PPP2R5C PSMD12 PTX3 PXN RAB10 RARS1 RASSF2 REXO1 RPL3 RPL4 RPL9 RPS6KA5 RSPRY1 SCARB2 SCD SEC23IP SIAE SMAD2 SNX12 SNX18 SRA1 SRPK2 SRPX2 SSBP1 STT3B SWAP70 TANC1 TIMP2 TNFRSF21 UBAC2 UFC1 VAPB WDR11 WDR44 ZMPSTE24 ZPR1
